Paper: PMC10229805
Gene lists read by software from the paper's tables and supplementary files (Rummagene). Names were converted to human gene symbols, whatever the organism studied; row order is not kept.

Column: fneur-14-1119160.pdf-2-Node
Genes (10): CCNE2 CCNB1 FOXM1 CDKN2A MYBL2 CCNB2 E2F1 CCNA2 CHEK2 CDK1
